Paper: PMC8456550
Gene lists read by software from the paper's tables and supplementary files (Rummagene). Names were converted to human gene symbols, whatever the organism studied; row order is not kept.

Column: elife-67806-supp6.xls-Data-Unnamed_16
Caption: 67 associated mutations individually into the fluorescent progenitor strain using scarless genetic engineering approaches (**Supplementary file 6**)  Mutations tested in single-site mutants
Genes (6): FLVCR2, CGA, PCYT1A, TSHZ1, UGT8, GAA

Column: elife-67806-supp6.xls-Data-Unnamed_17
Caption: 67 associated mutations individually into the fluorescent progenitor strain using scarless genetic engineering approaches (**Supplementary file 6**)  Mutations tested in single-site mutants
Genes (7): CAT, GLYAT, AGA, GAA, AGT, TBX1, ATM
